Paper: PMC7007312
Source: Rummagene, which extracts columns of genes from supplementary tables. Genes are given as human symbols even where the study used another organism, and not in the table's order.

Column: v1.xml-Table_4-Chain_3
Genes (5): SRSF1 BAK1 RAD51 GAB2 DIRAS3
